Source: Rummagene, which extracts columns of genes from supplementary tables. Genes are given as human symbols even where the study used another organism, and not in the table's order.

Genes (33): NRP2, ANXA1, TBX1, TCF7L2, RAPGEF4, DPP6, MET, MYO16, CACNA1C, DPYD, AGAP1, NRXN2, RPS6KA2, CNTN4, CNTNAP2, CHRNA7, RIMS3, CADM1, KDM5B, IL1RAPL1, ITGB3, FHIT, MYT1L, CNTNAP5, AUTS2, ASXL3, PCDH9, CNTNAP4, PRKN, GABRB3, SEMA5A, ICA1, NLGN1
Column: fnins-09-00392.nxml--ASD-associated_gene
Caption: in either Alzheimer's disease (p = 0.118, OR = 1.460) or cancer (p = 0.07**2**)  ASD-associated genes differentially expressed in SK-N-SH cellsCNTNAP4CNTNAP5CNTNAP2ICA1FHITCHRNA7DPP6CACNA1CCNTN4PARK2SEMA5ARIMS3CADM1MYO16RPS6KA2MYT1LASXL3AUTS2NRXN2KDM5BGABRB3AGAP1DPYDRAPGEF4METTCF7L2NRP2ANXA1PCDH9IL1RAPL1ITGB3NLGN1TBX1

Genes (1289): SERINC1, N4BP2L2, COA1, DRAP1, RPL6, TNPO1, EIF4H, CD63, PPA1, OCIAD2, SCP2, PRPF40A, NHP2, ELAVL4, H4C8, GPS1, C1QBP, H3C6, PMPCB, PRDX3, COX5A, PAIP1, NPLOC4, COX8A, PSMD6, CBX1, CHGB, DAD1, TTC8, RPL37, ACTR3, EIF3K, MYL12A, HNRNPL, PDIA6, EIF4B, PSMB7, SCD, VGF, PCNA, GLRX5, PCOLCE, ACTG1, ETFA, PRC1, PSMB1, CKB, HP1BP3, PFN2, ZNF664, LEPROTL1, RBM34, PDS5A, TMSB10, LTBP1, CLPTM1L, TPR, CCNB1, ARPC4, GLO1, H2AZ2, UBQLN1, GOLIM4, EIF4A2, GNAS, TUBA1A, EIF2A, ATP5F1A, GNB2, IK, CORO1C, MAZ, CCT6A, GTF3C6, HMGB1, CD59, RPS4X, EXOC4, SNF8, TXNRD1, HDLBP, RPS27A, UBA2, DHX9, RER1, ADGRL2, NDUFB3, ERH, NOLC1, KPNA2, FLNA, TFRC, MMP2, S100A6, PSME2, EIF4G1, CEP170, STAG2, ANP32A, ATRAID, EIF3H, PHB2, SF3B3, OPA1, ZNHIT1, CDC123, BTF3, RPS12, SMS, MYL6, TKT, HNRNPM, HSPH1, PTEN, STMN2, PAICS, HSP90AB1, LMAN1, TSG101, CEBPZ, RPLP2, H4C11, BCLAF1, RBM3, FAM32A, FERMT2, PGK1, IGFBP2, EIF4E, MYH9, TAGLN2, FN1, KDELR2, LRRN3, ATP5PF, RPS6, TM7SF3, CAND1, SNX14, H3C7, EIF3B, DKK3, HSPA9, IQGAP1, GCSH, FTL, YWHAZ, HSP90AA1, EIF2S1, ZYX, SCARB2, EPRS1, TRMT112, TCEAL8, PSMC1, RPN1, COX6B1, NDUFB5, SMARCE1, GRSF1, ATP6V0E1, GLRX3, NME4, WDR83OS, HDAC2, MME, RBMS3, H2BC18, ROMO1, NAP1L1, PSME1, SGK1, UBA6, PRDX5, XPO6, ABCE1, TOMM7, CDC42EP3, USP22, RGS5, C11orf58, LARP1, TPM3, DDX1, FKBP9, SF1, CLASP2, NDUFB2, VDAC3, HSPE1, CDK1, WDR46, VDAC1, TSPAN3, SNRPB, TOMM5, MARS1, UBE2V1, DDX3X, EIF4A1, RTN4, SOD1, RPS27L, PDCD4, CIRBP, ITGA3, COXFA4, PSMA1, GNL2, GPX1, GSPT1, FLOT1, POMP, H2BC10, ARCN1, UBC, RAC1, AKR1B1, MAD2L1, RPS18, CPSF3, PPIP5K2, IST1, TMEM258, VTI1B, CDK2AP1, H2AZ1, CCND1, PDIA4, MDH2, FKBP1A, RPL29, EIF3M, RACK1, DHX40, RPS13, BRIX1, NDUFA13, TMCO1, MCTS1, MAPK8, CAPN2, PTK2, EIF2S2, H2AC17, HMGN1, BUD31, POLD2, MEIS2, SNRPD2, SNRPC, SENP6, RPS21, PFDN5, SAE1, PARP1, PCM1, H3C11, TIMMDC1, RSRC2, MYLK, NDUFB4, MMADHC, OAZ1, MTCH2, POLR2B, ATP5MG, TMEM59, IMPDH2, RPL23A, SLC30A9, CD164, TARDBP, STT3B, HNRNPA2B1, ACAA2, SLIRP, PSMA3, ATP6V1E1, DST, SAP30BP, PRMT1, NDUFV2, UBE2N, ACADVL, ANTXR2, H4C5, ATRX, LMNB1, CBX3, RPS27, ADD3, TMBIM6, VDAC2, NCKAP1, H2BC7, ALCAM, EEF1B2, MRFAP1, CDC37, MDH1, EIF3E, NTAN1, YWHAB, ITGA6, PTGES3, RPS23, RPL4, MAP4K4, SMC4, ATP5MC2, FAU, RPS24, PABPN1, NOL11, CALM2, NDUFS5, STMN1, DLD, EIF3G, RABGGTB, C11orf98, ID1, RARS1, H2AC8, MPV17, SYNCRIP, PPP2CA, CNIH1, PSMD2, ITGB5, ELOC, CCT2, MACF1, GLS, NAA50, SRSF2, ATP5PO, NSD2, FOS, NDUFA12, MCM3, NCBP2, RPL15, TM9SF3, SKIC3, TXNL4A, ARPP19, NME1, CALM3, HMGB2, PFDN4, SRP14, RBP1, MRPL20, MTDH, GNG5, LMBR1, TMEM14B, RPL12, SELENOF, COX4I1, HNRNPH1, H2BC3, H2AC21, TMEM14C, PAFAH1B1, PPP1CC, SEC61A1, H2AC14, RRP36, RAB6A, USP7, RPL24, NETO2, CDC42, HNRNPA1, PKM, MSI2, ARPC2, HM13, TOMM6, MCM7, CAMTA1, BTF3L4, MARCKS, TRA2A, MAGED1, RPL36A, EDF1, VPS41, RPL28, RAD23B, HNRNPD, CDH2, SHC1, FIS1, SMAD2, ZMYM2, FUBP1, TMEM106C, CDKN1A, OLA1, ERGIC2, RPS15, MORF4L2, DDX6, GTF2I, CS, PTMS, UBB, RPL7L1, CDH11, CHCHD3, SARAF, PICALM, SLC25A5, MCFD2, PARK7, IAH1, PSMC4, TCP1, ISOC1, PSIP1, PDIA3, CTSB, LGALS1, PDHA1, BNIP3L, SRSF11, MRPS33, ARGLU1, HSPA5, TBCB, OST4, RPL27A, STK17A, VIM, MTHFD2, ANXA2, MFF, SERPINE1, CTTN, COX7C, TCF4, DDX5, PFKP, NEDD8, LAMC1, ARL6IP1, TGFBI, CHN1, ATP6V1G1, RCN2, DDAH1, RPL35A, AP2M1, RPS3A, NT5E, TMED7, FIP1L1, SRSF5, TMA7, SSB, C19orf53, HSPA8, ALYREF, SF3B1, H2BC21, LYPLA1, RNF10, SF3B2, PPP1R12A, CHD4, ATP5MF, EEF1G, TCERG1, PSME3, TMED10, DBN1, TRIO, NSG2, PTMA, MAPKAP1, TUBB4B, LSM5, AP1S2, NDUFB10, ERGIC3, SLC25A6, PNRC2, PTCD3, PDCD6IP, DUT, CNBP, HNRNPAB, SET, NREP, PSMC5, WDR43, NUDT5, RPL10A, PPP1CB, RPL22L1, GHITM, HNRNPDL, NUCKS1, ARPC1B, PANK3, CAPNS1, AHSA1, MSH6, ANXA5, SINHCAF, ILF3, UBXN1, KHDRBS1, PSMD13, NME2, UQCRC2, DNAJC8, CRTAP, LAMB1, EBNA1BP2, CCNL1, NPM1, FBL, PXDN, SELENOT, KNSTRN, NME7, THRAP3, MRPL3, H2BC13, POLR2K, CYRIB, WDR45B, PEBP1, SOX4, CFL1, GNB1, PIH1D1, IL6ST, LSM4, SPTBN1, RPA3, TMEM33, H3-3B, LRRC59, EFTUD2, MRPL47, RPL41, DARS1, ID2, H3-3A, ELP2, CMPK1, CSNK1A1, CCT7, VAPA, AP1S1, GMPR2, PSMC3, GANAB, PSMD1, FADS2, MANF, SEPTIN9, CNOT7, ATP5F1C, PTBP1, RPL10, DDX18, TAX1BP1, SMAD4, CHMP5, DDB1, RPL13A, HIGD1A, PSMA5, DAP3, ZC3H14, NASP, ADAM10, SLC39A6, MAP1B, LTAP1, SRSF6, DCTN2, RND3, RAB10, COPZ1, ENY2, CHGA, UQCRC1, NONO, PAPOLA, ITM2B, ACLY, DSTN, GOLM2, CSDE1, ADAMTS9, EXOC7, SCG2, BTBD1, RGS4, DYNLL1, TMPO, NIFK, METTL9, KHDRBS3, NDUFA5, SRP19, PRDX4, SLC38A2, EIF2AK1, DEK, NDUFB8, FTH1, ATP1B3, SLC35B1, DDX21, MEA1, IPO5, COX7A2, CKAP5, MACROH2A1, CAP1, PSMD4, ATP5MJ, BABAM1, EEF1A1, SFPQ, ASPH, VMP1, NUSAP1, SKA2, RHOC, JPT1, ALDOA, HECTD1, ACTB, YWHAH, RBM5, TWF1, UBE2D2, SNRPE, HACD3, ACTR2, AKT1, PSMD8, CD44, ARHGDIA, EIF3I, RPL19, PRPF8, UBL5, H2AC12, ME2, RPS15A, HINT1, SNX3, ACTN4, SYT4, PPP6R3, SPCS3, SNX6, TXN, DDX24, BNIP2, H4C3, RPL27, COL3A1, PAM, YKT6, TBCA, RAB2A, H2BC4, SMARCC1, LRPPRC, CDV3, COPE, AP2S1, SEC61B, SEM1, ACP1, RPL26, PPP4R1, CNN3, PTTG1IP, HDGF, ITFG1, ICA1, H2BC11, RFC1, HSD17B4, FST, SRP72, VCP, PRAME, LDHB, PABPC1, DNAJC7, ODC1, NUCLEOLIN, PRELID3B, TIMP2, NDUFAB1, CTNNB1, PDAP1, SPCS1, CDK4, TMEM167A, MTCH1, ANKIB1, PAFAH1B2, TPT1, BEX1, GATA2, YWHAQ, NSA2, PHB1, PRDX6, RPLP0, HSPD1, UBA52, OSBPL9, TTC3, MYL6B, SAP18, M6PR, DDX17, RBM8A, LSM8, GABARAP, RPS3, RPS20, QARS1, SUMO2, PLD3, RNPS1, ARPC3, ATP5IF1, LMNA, HNRNPC, MDK, BIRC6, VARS1, GGCT, RSL1D1, EIF3L, GARS1, MAGED2, ATP1B1, DNAJC10, ANAPC5, RPL36, MLEC, LAPTM4B, AK2, FXR1, SEPTIN7, CYCS, PRSS23, ANXA1, MARCKSL1, EML4, MRPL42, UBE2V2, UQCRQ, RPL35, H2BC12, TXNDC5, ZC3H15, RPL21, H1-2, C12orf75, FEZ2, IARS1, SEC14L1, PEA15, DDX42, UQCRB, RPSA, MPZL1, HADHA, RPL39, DYNC1H1, U2SURP, RPL31, H2BC8, ESD, GPI, RAN, MARCHF7, ADH5, P4HB, ETF1, H4C4, UBE2C, RPL32, CSNK2A1, FSTL1, B2M, PSMA6, HMGN3, DDOST, COX7B, MRPL9, G3BP1, RHOA, GPS2, CLIC1, BEX3, SSRP1, SNRPG, UBE2M, NAP1L4, IPO7, ARF5, CCNI, SUPT4H1, XRN2, UQCRH, PPP1R14B, ATP5ME, BZW1, CAV2, XRCC5, RAB11A, YME1L1, H1-5, SEC31A, H2AC16, HNRNPUL1, RBFOX2, RPL7, PRKAR1A, AMD1, DNAJA1, PSMA4, COMMD6, MXRA7, TRAM1, BANF1, RBM39, HGS, AZI2, RPL34, RPL30, PPIA, ARL6IP4, DIABLO, RPS17, CAPZA2, MYO1B, RAD21, CALM1, SPARC, MYL12B, RPN2, RRM1, PDCD6, NOP53, ATF4, ZKSCAN1, UBE2E1, RPL11, GSTP1, NUDT21, ATP5MC1, SSR3, TIA1, RBBP4, TMEM123, HSP90B1, STT3A, PGD, SLIT3, ITGB1, TOP2A, ENO1, DCAF13, SUPT16H, ZPR1, FTSJ3, NUB1, SCRN1, SPAG9, PDCD2, ELOB, CCNG1, SKP1, RPL9, DDX39B, SARS1, SDHB, PRELID1, MORF4L1, SERPINF1, CUTA, H1-4, COPS2, LAYN, COPB2, NUP88, CLNS1A, SEC11A, RPL18A, MRPL51, HADHB, NDUFAF8, SUMO1, PPIB, RPL18, EEF2, SSR2, PSMA2, THY1, DNMT1, CNOT2, ATP5F1B, YBX1, LUC7L3, S100A10, H1-3, CD24, RHOBTB3, DCBLD2, MTPN, CKS1B, GTF2A2, FKBP4, MOXD1, RPS5, CKS2, H2AC7, FSCN1, PABPC4, SH3D19, CCDC90B, H3C1, CSNK2B, ATP13A3, NOP56, RPL36AL, RHEB, PSMA7, ATP5MK, H2AC13, EEF1D, NDUFC2, GSTK1, TRIM28, TPM1, GPX4, KLHL13, SON, PLK2, H3C12, CERS2, PRKD3, TOR1AIP2, NOP10, RPS10, TUBB3, PDCD5, PSMB5, PPP1CA, DDC, CCDC47, ARPC5, G3BP2, HDGFL3, CNOT1, H2BC5, RPF2, ZNF638, COX7A2L, TUBA1B, CLTA, TMSB4X, CHCHD2, GRB2, KIF5B, CACYBP, PSMB4, LAPTM4A, TUBB, PPP2R1A, SAR1A, OCIAD1, CKAP2, CHMP3, RBM12, TPGS2, YWHAG, DNM1L, CLTC, PSMC6, RBIS, RPS19, CLU, MRPL33, TAF9, KPNB1, METAP2, CAST, UCHL1, ADAM22, TM9SF2, ARPC1A, TUFM, XRCC6, DHX15, H2BC17, NRCAM, RTRAF, RPL13, LUM, DNAJB6, NUDT4, DGUOK, PRDX1, PDCD10, HNRNPF, PSAP, NDUFB9, RPL8, CALD1, ZCRB1, TIMM23, EMC4, RCN1, SSBP1, CENPV, ZFAND5, EID1, THBS1, ADD1, THOC7, APLP2, CAV1, SEMA3C, COX16, ATP5F1E, TARS1, GTPBP4, APP, KTN1, SMIM30, SRSF10, PRSS12, RPL17, C7, WAC, SNW1, TAF10, EWSR1, GTF3A, SUB1, CANX, TLK2, UBE2H, CUL3, PRDX2, TRA2B, GNL3, DUSP6, H2BC9, KIF2A, TOP2B, VAMP3, TLE5, CLIC4, SEPTIN11, COPS3, CDK5RAP3, NPY, GULP1, DBI, UBE2I, ZNF207, VIP, PCBP2, MCM4, OSBPL8, PFN1, TRIP12, PRKDC, SLC39A9, RUVBL1, WDR12, SRP9, YWHAE, KRTCAP2, AHCY, TRIR, THOC5, RPL37A, CBX5, PRMT5, KIF21A, MTREX, NACA, PGAM1, PCNP, ATXN10, CTNNA1, EIF3A, H4C13, METTL5, PTP4A2, XPOT, PTTG1, NOP58, CADM1, MRPS21, RBBP7, CAPRIN1, PSMB3, EIF5A, COX5B, RPL7A, RPL3, SERBP1, RPS14, COX6A1, EIF1, SRSF1, SRRM2, STIP1, OAT, FRMD6, PPP2R5C, LAMTOR5, CAPZA1, ST13, TPM4, RPL38, CALR, STRAP, BRD2, KDM1A, CCT5, SNRPD3, EIF6, RHOQ, EIF4G2, TCF12, TPI1, CCT8, SERF2, ISL1, RAB7A, ATP5PD, KARS1, TXNDC17, UBE2Q1, NARS1, H2AC20, AMZ2, BMI1, HSPA4, CTHRC1, RPS8, RPS26, COX6C, RRM2, LGALS3BP, RPL14, AZIN1, WDR1, RPS2, SRSF7, ZNF146, H4C2, UBE3C, SND1, PRRX1, TUSC3, SNRPD1, H2AC4, COPS8, ACAT1, SNRPB2, BAZ1B, ASAP1, EIF4E2, TAF1D, H2BC14, ARF4, RSL24D1, ENAH, PLAT, STARD7, RPS9, NAE1, BUB3, HMGN2, MCL1, SF3A3, ISCU, MDM2, RPS7, ILF2, ANLN, HAND2, RAP1B, GAPDH, EIF2S3, RPL5, MGST3, PA2G4, COL1A1, RPL23, SCFD1, XPO1, CYB5B, CDC27, RPS11, DROSHA, SF3B6, MRPS27, OSTC, CCL2, TOMM20, TCEA1, COPB1, NT5DC2, HIF1A, BAG6, IGF2BP3, SEC61G, EIF3F, RPS28, UBE2D3, CDC50A, GDI2, LDHA, H2BC6, SURF4, RPL22, ACSL3, UBAP2L, COPS9, SRI, EIF3D, CALU, TMX2, HNRNPU, SLC25A3, PPM1G, CACNA2D1, NFE2L1, GART, EIF5, SEPTIN2, TMEM230, CCT3, TMED2, ATP5PB, HNRNPK, DPYSL2, TNC, RANBP1, PSMC2, NDUFB1, HNRNPR, CFL2, CENPF, TWIST1, BPTF, MTA2, BSG, MATR3, NUTF2, CSE1L, SRSF3, RPS25, CCT4, LARS1, PSME3IP1, RPLP1, DYNLRB1, HSBP1, RBMX, SRSF9
Column: Table4.XLSX-SK_N_SH-Supplementary_Table_4_Genes_showing_the_highest_expression
Caption: top 5% of genes showing the highest normalized expression values were identified (Supplementary Table **4**)  Click here for additional data file

Genes (1292): SF3B3, H2AC17, ALDOA, MYH9, ZMYM2, BPTF, KIF21A, KRTCAP2, EWSR1, ZNF207, DHX40, H2AC8, MSH6, GULP1, BUD31, RGS5, H2BC13, TIMP2, PRDX4, CAPN2, GSPT1, PANK3, UQCRC2, ATP13A3, ACADVL, RPS26, BEX1, SNX6, NSA2, RPL17, SDHB, PABPN1, LUM, ARPC5, RBP1, FKBP1A, DDX1, AZIN1, TMEM258, TTC3, ILF3, MANF, DAP3, MT-ND4L, BTF3L4, NCKAP1, CHGB, COX7B, SAP18, MT-ND4, AZI2, SRP72, RFC1, GPS2, IPO7, MATR3, SMAD2, UQCRQ, LTAP1, CCT3, VIP, FKBP9, YBX1, XRCC5, MFF, MYL12B, WDR12, TRIO, RPL8, PICALM, NUCLEOLIN, SET, ACLY, SERPINE1, IGF2BP3, ZC3H14, PGK1, MPV17, TXNRD1, COX7C, BMI1, MTPN, H3C12, SPCS3, HNRNPUL1, FBL, RPS14, DPYSL2, TXN, ANTXR2, NUDT5, UBE2D3, ANKIB1, B2M, CKS1B, RHOA, RSRC2, PNRC2, PPA1, H3-3A, EIF4E, PSAP, FERMT2, RAB6A, FTL, RPL10A, CAP1, TCEAL8, CDKN1A, TM7SF3, RPS3A, PAFAH1B1, ARPC3, RPS11, MMP2, WAC, UBE2I, CAND1, RPN2, NME7, KTN1, PLK2, LSM4, SRP19, CDC27, SRSF6, TUBA1B, TGFBI, NME1-NME2, NT5E, DCTN2, EIF4G2, FST, NUDT4, ENO1, PSMB3, PPP2R5C, ANXA2, DNAJC7, CSE1L, SYNCRIP, PRKD3, H3C6, UBE2N, PTCD3, EIF3K, CLTC, TRIR, ETFA, C19orf53, RPS6, VIM, FLNA, RACK1, DDB1, COX8A, ROMO1, MT-CO2, ATP5PD, TKT, TAGLN2, UBE2M, SRSF5, PRDX5, C1QBP, GTPBP4, HSP90AB1, RPL5, H2BC17, ANXA1, TBCA, ADAMTS9, CKB, TMEM14C, RPS9, H4C3, SEPTIN11, RBMX, UQCRB, RPL11, DHX15, GMPR2, MTCH1, TUBB, HNRNPH1, ALCAM, NETO2, RAB11A, CD44, RHOQ, NT5DC2, RPL32, MOXD1, SRSF10, UBE2Q1, PTMS, TRMT112, MRPS21, PDCD2, ITGA6, VPS41, SCG2, RPL23A, TSPAN3, RPS10, DYNLRB1, H4C11, CACYBP, MAP1B, CDH2, UBE2H, PDS5A, LAPTM4B, SRSF11, PEBP1, HDGFL3, HSPA8, ARF4, TPR, RPS7, COX6C, BIRC6, DDX17, CHD4, RAC1, TPGS2, RPS3, GGCT, NARS1, NDUFB3, RPL36AL, HNRNPU, MPZL1, CLU, LMNA, SF3B2, SLC25A6, LSM8, HNRNPF, COMMD6, ARHGDIA, NDUFB10, UBA2, AK2, PDCD10, SPCS1, EBNA1BP2, DDX21, PPP1R12A, RPL3, DAD1, ATP5ME, HP1BP3, PSMB7, RPS25, UBE2V1, RHOBTB3, DDX42, CFL1, HNRNPR, GNB2, SNX14, GNAS, RPL6, VGF, SELENOF, MTREX, LYPLA1, CTSB, PPIA, PAM, ATP5F1A, MT-ND6, ATP5MK, SPTBN1, GSTK1, GPX4, PRSS12, PXDN, TMEM59, PPP1R14B, SERF2, UCHL1, SLIT3, DUT, UBE2E1, PTTG1IP, HDGF, RPLP1, AP1S2, PSMC6, CAV1, TTC8, CCDC47, SUB1, STARD7, MDH2, DBN1, IGFBP2, RPL35A, CAPZA1, EIF4G1, CCT2, ATP1B3, VARS1, CNIH1, HNRNPK, ATXN10, PPP6R3, HSPE1, FSCN1, PRMT5, PARK7, RPF2, MT-ND3, DHX9, SH3D19, CTNNB1, CCT7, KPNA2, NME4, PSMB4, GABARAP, FXR1, CPSF3, EIF3E, GOLM2, CDK1, ARCN1, CTTN, TOP2B, TMED2, DLD, TMSB4X, TNC, KPNB1, WDR45B, HNRNPA1, EIF3G, VDAC1, CCT4, TOR1AIP2, H2BC11, SMARCE1, RANBP1, TCEA1, CALD1, CHGA, NDUFB5, AP2S1, MCM3, METTL5, ACTN4, CNN3, AKR1B1, ATP5MF, EPRS1, RPL28, CKAP2, LARS1, RPL36A, NAA50, H3C11, RAP1B, ARPC1A, RBMS3, SEMA3C, PSMB5, UBE2C, TCF4, TPT1, SLIRP, RPL27A, TOMM20, CTHRC1, DNM1L, TMCO1, TBCB, DNAJA1, SUMO1, C11orf58, PPP2CA, H2BC3, TOMM7, RPS20, RER1, ELOC, TMBIM6, SF3B1, CNOT2, PRELID1, RNPS1, H2AC4, GANAB, RPL39, GHITM, SUPT16H, SNX3, MT-CYB, RPS18, FKBP4, SAR1A, SKP1, SCP2, MGST3, RBM12, RPL15, NDUFB8, CDV3, RPL37A, GLO1, GRB2, GOLIM4, SLC39A6, MAD2L1, RTN4, N4BP2L2, EXOC7, H4C13, SCD, WDR46, ACTG1, NDUFA5, NOP53, PRPF40A, TPI1, H3C1, SUMO2, EIF3D, RAB2A, LAMTOR5, TWF1, HIGD1A, MMADHC, SCARB2, LTBP1, UBA52, ILF2, RPS15A, RPS13, SRI, NDUFV2, H3C2, MEA1, CERS2, ELAVL4, PRDX1, PSMC5, CCND1, IL6ST, CCNG1, BRD2, SEC61B, RPL13, BTF3, RPS27A, HMGN1, SURF4, RCN2, RPL34, RBM5, BUB3, CLPTM1L, CALR, ME2, CCNB1, HSPA4, RPL22L1, H4C8, GNB1, RAB10, RGS4, MME, MDK, PRDX6, VDAC3, BCLAF1, VAMP3, PRDX3, PRDX2, HNRNPD, H2AZ1, PKM, CSNK1A1, ZNF664, TMEM230, STMN2, ANLN, RPS24, TMEM14B, RRP36, SLC25A5, SRSF2, UBC, XPO1, MAPK8, OSTC, DARS1, ICA1, HADHB, AKT1, ISL1, LAYN, CDC123, CCT5, COX4I1, TCF12, SHC1, CHCHD3, ATP6V1E1, SCFD1, POLD2, H4C4, MRPL20, ITGB1, BNIP2, OAZ1, COX7A2, HNRNPM, SSR3, UBE2V2, SOD1, TLE5, AMD1, DROSHA, KIF5B, KARS1, TMEM167A, ARL6IP1, RPL7L1, EIF4H, PDIA3, CDH11, TMEM33, ITFG1, TRA2A, HNRNPA2B1, RHOC, PSMD13, SSB, ZFAND5, HSPA5, YWHAH, CD24, HDAC2, NUDT21, RPL18, RBM39, PFDN4, PTP4A2, FAU, HNRNPAB, CHCHD2, PSMA2, ZNHIT1, CNOT1, SEC11A, HMGB2, STT3A, ATP6V1G1, TM9SF2, PLD3, RPL36, POLR2B, PABPC4, LMBR1, ADH5, CD59, G3BP1, EIF4A2, NRCAM, VDAC2, PSMA5, PSMC1, SRSF9, WDR43, TUSC3, H2AC13, RRM2, RPLP0, BSG, LMAN1, RCN1, CYB5B, PRRX1, EIF5, ITGB5, SRSF7, PSMC2, NACA, SPAG9, RPS28, NDUFB4, MRPL51, MCTS1, RPS27, CTNNA1, HNRNPDL, METTL9, RPS17, PARP1, ATP5PO, NPM1, H2AC20, PPIB, RBIS, ITM2B, USP7, SLC35B1, SPARC, MARCHF7, SEC61A1, MT-CO1, VTI1B, SNRPG, RTRAF, EIF4E2, H3C7, RPS21, HSP90B1, STRAP, DBI, YWHAQ, SNW1, SEC61G, ALYREF, LMNB1, OSBPL8, RPA3, RBM8A, YME1L1, AHSA1, MTCH2, CAPRIN1, GNL2, RAD23B, UQCRH, SMS, FRMD6, RPL14, GNG5, PRKDC, CHMP5, OSBPL9, STAG2, DNAJB6, HIF1A, ODC1, TUBB4B, PRPF8, COPB1, TUBA1A, PSMB1, XPOT, NASP, USP22, DYNLL1, ACTR2, WDR83OS, SYT4, EEF1A1, H2BC9, DGUOK, AK6, NOP10, DDX39B, LRRC59, RPL26, IST1, GTF3A, PFN2, DSTN, HGS, COPS9, BNIP3L, DNAJC10, HMGN2, RSL1D1, MYLK, DRAP1, PIH1D1, RPS2, YWHAZ, HDLBP, NTAN1, MCFD2, LAMC1, NDUFC2, GPS1, NOP56, EEF1G, RBBP4, DDOST, PSMA7, TMEM106C, RPL30, RPL19, NUSAP1, THOC7, TCERG1, ATF4, RPL12, NOL11, PLAT, ATP5PB, ENY2, CYCS, TAF1D, ACTB, FEZ2, WDR1, PPIP5K2, ZYX, AP2M1, EMC4, PCBP2, CBX1, HMGN3, OST4, SNRPB, SNRPD2, CDK5RAP3, ZC3H15, FUBP1, H4C5, TNPO1, RPL10, MT-ND2, CHN1, TPM3, FOS, CLIC4, C7, LEPROTL1, ZKSCAN1, CALM2, TMX2, NIFK, SRP9, YWHAG, PCNP, PSMA3, PA2G4, CRTAP, CAV2, H3-3B, PMPCB, PDIA6, H1-4, NDUFAB1, CKS2, DCBLD2, ERGIC2, MTDH, CLIC1, ANAPC5, RAD21, BTBD1, H4C2, PDIA4, TSG101, SEPTIN7, MXRA7, HSBP1, FADS2, TPM1, PTEN, PCM1, H2AC7, PSMA4, NDUFAF8, PFN1, SNRPB2, ETF1, TWIST1, TFRC, SLC25A3, BZW1, FTH1, MORF4L1, SSRP1, ADD1, H3C3, HM13, MACF1, ATRX, MT-ATP6, NFE2L1, ATP5MC1, BEX3, RPL23, LGALS1, SNRPD1, CLASP2, RPL7, ATP6V0E1, SMC4, HECTD1, ISCU, DUSP6, NOLC1, SEC31A, PRC1, EID1, ZNF146, NAE1, PDCD6, TRIM28, CSDE1, CDC37, PGD, KHDRBS1, GCSH, MRFAP1, PDCD4, TIMMDC1, U2SURP, MDM2, SRSF3, STK17A, ADAM10, GTF3C6, NDUFB1, RHEB, KHDRBS3, UBQLN1, COPS2, MACROH2A1, RPS12, FSTL1, NONO, RPS23, ADGRL2, MTHFD2, PSME3, PHB1, EFTUD2, HNRNPC, P4HB, ENAH, HACD3, SAP30BP, TAX1BP1, ARPC4, NDUFB2, SARAF, ACTR3, NME1, MT-ND1, STT3B, GTF2A2, CAMTA1, RPL4, SOX4, CENPF, ACAT1, MARCKS, UBXN1, ADAM22, TOP2A, H2BC18, CACNA2D1, SSBP1, PSME3IP1, RPS8, MRPL3, CNOT7, CSNK2B, PDHA1, CFL2, FIP1L1, HNRNPL, CDK4, COPS3, UQCRC1, RPL22, RAB7A, MT-CO3, NSG2, VAPA, TRAM1, RPL24, RPSA, TOMM5, SELENOT, TMSB10, PRSS23, MAPKAP1, NHP2, DCAF13, NAP1L4, COL3A1, PSMD6, METAP2, HSPA9, ANP32A, SND1, THOC5, CCDC90B, EIF3I, PAICS, LSM5, DST, BABAM1, ERGIC3, COX7A2L, CENPV, H1-5, ESD, EIF6, CAPNS1, SMIM30, AP1S1, CD63, FLOT1, CCL2, OAT, DDX24, HMGB1, COPZ1, H2BC21, PRELID3B, EDF1, PSME1, CCT6A, KDM1A, S100A10, NUTF2, NOP58, FTSJ3, PTMA, SCRN1, ZNF638, PPP2R1A, PPP1CC, DYNC1H1, RPL35, LUC7L3, MAZ, TAF10, TMED7, DIABLO, EEF1B2, ELP2, RPL13A, IQGAP1, S100A6, UBB, PTTG1, RPS27L, YWHAE, MLEC, PRAME, NPLOC4, ATP5MC2, NUB1, UBE3C, NUCKS1, CMPK1, OLA1, RPL38, ACSL3, CUTA, SNRPE, NDUFB9, MRPL47, PCOLCE, MRPL33, MT-ATP8, CBX3, TIMM23, PAFAH1B2, RBM34, CCNI, NAP1L1, DNMT1, EEF2, SMARCC1, H2BC14, EIF4A1, CDK2AP1, SERINC1, BRIX1, UBL5, FIS1, GART, TXNDC17, STIP1, PPP1CB, CD164, RPN1, HSPH1, SENP6, NEDD8, COX16, SERPINF1, MAGED1, H1-3, CYRIB, ARF5, CALM1, NCBP2, MCM7, SUPT4H1, SINHCAF, RARS1, PTBP1, DEK, ERH, MYL12A, FN1, EIF3M, SF3B6, G3BP2, TMED10, SNF8, NDUFS5, PSME2, PSMD2, ZCRB1, RUVBL1, SF3A3, AHCY, PTK2, RPL9, PAPOLA, EIF4B, SAE1, JPT1, SRP14, ATP5F1E, ACAA2, NUP88, H2AC12, RPL37, COPB2, HADHA, RSL24D1, TARDBP, KDELR2, CORO1C, CUL3, DDX5, ARPC2, MTA2, ATP5MJ, EIF3L, TUBB3, COX6B1, SF1, RAN, TXNL4A, TPM4, EEF1D, RRM1, VMP1, IK, PCNA, CBX5, MAGED2, YKT6, KIF2A, ARL6IP4, BAZ1B, MARCKSL1, PSMD8, MT-ND5, APP, MEIS2, SEC14L1, ST13, ZPR1, UBE2D2, MRPS27, DDAH1, DNAJC8, EIF3B, CDC42EP3, MDH1, PSMA6, PRKAR1A, PSIP1, ATRAID, CDC42, LGALS3BP, CCT8, RBBP7, ATP5F1B, EIF5A, LRPPRC, PABPC1, EIF3H, RBFOX2, SKA2, GRSF1, MORF4L2, PDAP1, LAMB1, C12orf75, CKAP5, HSP90AA1, SMAD4, RPL21, ISOC1, SNRPD3, YWHAB, CEP170, THRAP3, SSR2, GPX1, NPY, H1-2, GAPDH, EIF2A, CCNL1, MYL6B, IMPDH2, SRRM2, COX5A, OCIAD2, ATP5PF, ID1, EIF2S2, XRN2, SEPTIN9, HSD17B4, BANF1, ID2, CADM1, EIF2AK1, PTGES3, PSMA1, MRPL9, LRRN3, COPS8, FAM32A, PHB2, CLNS1A, H2AC14, XRCC6, ASPH, ATP5MG, RPS19, H2BC12, RPL31, TARS1, MCM4, SRSF1, CALU, XPO6, LARP1, THY1, RPLP2, PSMC3, CNBP, GNL3, DDX3X, HSPD1, COL1A1, CSNK2A1, CS, IAH1, ATP5F1C, TIA1, THBS1, PSMD1, PFKP, RNF10, HINT1, DDX18, PEA15, LDHB, APLP2, VCP, ANXA5, GDI2, H2AC16, PGAM1, H2BC5, COA1, RPS15, OPA1, CAPZA2, RND3, TM9SF3, CAST, RPL27, RPL18A, PSMD4, PPP1CA, TCP1, GSTP1, ATP5IF1, UBA6, STMN1, RPL7A, CEBPZ, TLK2, SON, PFDN5, ASAP1, LDHA, PRMT1, SERBP1, SGK1, SLC38A2, SLC39A9, TMEM123, EIF2S1, MYO1B, GTF2I, ACP1, MAP4K4, SNRPC, MYL6, CIRBP, H2AC21, EIF1, COX6A1, RPL41, BAG6, H2AZ2, DDC, CHMP3, EML4, TUFM, RPS4X, POLR2K, EIF2S3, COX5B, KLHL13, GPI, HAND2, PSMC4, UBAP2L, SFPQ, MRPS33, GATA2, EIF3A, MCL1, PPP4R1, TRIP12, CLTA, LAPTM4A, GLRX3, RPS5, COPE, RABGGTB, EXOC4, ARPP19, GLRX5, KNSTRN, PPM1G, NSD2, PDCD5, MSI2, GLS, ITGA3, OCIAD1, POMP, ABCE1, SLC30A9, TMA7, IPO5, CALM3, AMZ2, ELOB, IARS1, CDC50A, NDUFA13, M6PR, ADD3, TRA2B, TXNDC5, NDUFA12, ARGLU1, DKK3, CANX, RPL29, DDX6, ATP1B1, COXFA4, MRPL42, TOMM6, PAIP1, SKIC3, NREP, RBM3, EIF3F, PDCD6IP, ARPC1B, TMPO
Column: Table4.XLSX-SK_N_SH-Unnamed_1
Caption: top 5% of genes showing the highest normalized expression values were identified (Supplementary Table **4**)  Click here for additional data file

Genes (1203): ASS1, ENSA, EPB41L2, RPN1, MYL6B, YWHAQ, XPNPEP1, IPO5, PNRC1, PFDN4, FLII, SNRPD3, BCLAF1, NUCKS1, CIRBP, RPN2, CUL3, ACTB, RAB10, GRIA1, SLC25A6, GAP43, GLO1, AK3, CHN1, DSTN, ARPP19, H3-3A, KPNA2, PLS3, H4C4, TUBA1C, PPP2CB, RPL7L1, H2AC7, SNRPE, GAPDH, OAT, PPT1, SELENOF, H2BC4, H4C5, TARDBP, CCT2, IMPDH2, RAB7A, PTN, RTN4, AMD1, EIF5A, RCAN1, PGRMC1, A2M, DNMT1, ARPC3, ANAPC5, DKK3, ATP5F1A, PPP1CC, CDC27, HSPD1, CHD1, ZBED11, EIF4A1, PLD3, PHLDA1, TRIM28, P4HB, ATP6V1E1, BABAM1, TUBB6, MSMO1, RSL1D1, BAG6, RPL41, GPM6B, RBMX, PRC1, CTNNAL1, NOP56, VARS1, TCF25, NDUFB9, KRTCAP2, RACK1, CDV3, RPL32, TMEM59, H3C7, LAMP2, CD59, SET, XPO1, FADS2, BAALC, ARHGAP5, RHOA, IGFBP7, CMPK1, CALU, RPS6, RARS1, CLNS1A, CNPY2, VAMP3, M6PR, PDCD5, PRDX5, NIPSNAP1, RPL23, RPL39, SRSF2, ATP5MK, FSTL1, PSAP, SEC23A, FUBP1, RPL19, MGST3, UBA2, GPX1, C11orf58, TAF9, TMPO, MMADHC, CSNK2A1, TUFM, RPS20, GLRX3, PSMB4, DCTN1, TPGS2, CKAP5, VCL, SPARC, STAMBP, NDUFS5, LMAN1, TFRC, KIF5B, GUK1, TXNRD1, SERBP1, ECPAS, MVP, SLC38A2, TKT, ANK2, RPL6, RDX, PRDX3, HDGF, LRPPRC, NEDD8, SAE1, IL6ST, ATP5MC1, PHB1, ZNF436, SQLE, RBIS, NRP2, EIF3L, NDUFB10, ANXA2, PHB2, HNRNPH1, ATF4, NUP88, PSME3IP1, VMA21, RPS8, TBCB, NDUFA3, IP6K2, RDH11, MORF4L1, IPO7, CHCHD3, DAP3, MRPS30, TMA7, RAC1, MRPS27, LAYN, PFN1, SLC38A5, PSMB7, COPS8, CANX, FKBP1A, RBBP8, F2RL1, GCSH, HNRNPU, ODC1, LUC7L3, SAP18, LGALS3BP, NFE2L2, PSMB5, ACLY, MCL1, ACP1, AGPAT5, NDUFA13, ADAM9, BEX3, DDB1, GTF3A, JAG1, ANXA6, UQCRC2, ME2, MMP2, MARCKSL1, LGALS1, BRD2, MANF, DDX5, PPP1R14B, CTNNA1, PMP22, DDOST, APEH, UBE2D2, SH3D19, HNRNPL, SON, MRPL42, NES, DPYSL3, PSMC3, ACTR3, JAM3, ARPC2, SRSF5, RPL12, DBN1, RTRAF, NIBAN2, IDS, GTF2I, SNX5, EPRS1, XRCC6, FKBP10, ACADVL, PPP2R5C, RPL37A, UQCR10, SLC16A1, TMED10, ARPC4, CBX3, SPTBN1, RPL3, TRAM1, RBM3, PTTG1IP, PRSS23, EIF3I, TRIP12, MATR3, UQCRQ, CDC123, MAP2K2, ANXA5, SKA2, GLRX5, TGFBI, SPAG9, ARHGEF12, BNIP3L, MAP1B, SEL1L3, STK17A, DNAJA1, CAP1, UQCRC1, RPL9, RBM39, H2AC17, AFF4, ACTN4, UBE3A, SUB1, RPL22L1, ATP5MG, H4C8, NCOA4, CAMK2D, COXFA4, OAZ1, CCT5, HSD17B4, ITGB5, RPL5, ENAH, BEX1, TXN, IGF2BP3, DNAJB6, AHCY, UBE2E1, NSA2, AHSA1, SLIRP, SEPTIN2, NASP, RPS10, RPS27, ST6GALNAC5, H2AC8, EEF1D, CKAP2, HSPA9, PRELID1, CALD1, ITGB1, PSME1, RSRC2, DIRAS3, SERPINH1, RPLP2, ST13, SRSF1, HMGN2, OS9, ZNF207, RNPS1, RPS27A, COPS3, CTSC, PPM1G, MORF4L2, SOD1, PTTG1, DECR1, ARL6IP5, CPNE1, SPRY2, QARS1, PSMA7, ACTN1, U2SURP, RPL11, RPL24, RPL15, CCDC47, H2BC21, HSBP1, SFPQ, SYNCRIP, SMS, RAB2A, PSMB1, MARCKS, TLE5, COL11A1, COTL1, ILF3, DDX39B, SUMO2, ATP1B3, KRR1, ELOC, VMP1, MYL6, RBBP4, COX7C, SRSF7, SKP1, DDX24, GJA1, MEST, SERINC1, WEE1, DNAJC8, WDR83OS, SSR3, GRSF1, EPS8, SRP72, OCIAD1, S100A10, SINHCAF, CAV1, CNOT7, TNPO1, CS, RPL7A, RCN2, ZFR, STAT3, BSG, LAPTM4B, TRIB2, WLS, SEPTIN7, ARCN1, HSPE1, NDUFB8, DHX15, SNRPD2, RPL4, FDPS, THBS1, SMARCE1, AP1S2, BLTP2, VAPA, PSMA3, RNF11, LIPG, TMCO1, GGH, TMBIM6, CAPZA1, STK25, GNG5, DNAJC7, PAPOLA, HNRNPDL, GDI2, SF3B2, LHFPL6, TCF12, SND1, DHCR24, TMEM230, TMEM123, YWHAE, DAD1, CLIC1, PAFAH1B1, TMSB10, PPP2R1A, DYNLRB1, PDIA4, ETV5, STT3A, SCG2, SMAD2, PSMD1, FAT1, RAD23B, NME1, COX8A, CLTA, ACAT1, EIF3A, OLFML3, SELENOT, RPS19, SARAF, MRFAP1, RAB11A, COX5B, ANXA1, SOX2, EIF3E, MSI2, PDIA3, NDUFB3, IK, RNF181, LSM4, SRP9, UQCRB, H2BC11, PAICS, ERH, H4C3, QKI, PSME2, DST, H2BC17, ATP6V1D, HDDC2, RPL22, JPT2, HMGCS1, RAB34, SEPTIN9, REXO2, ATP5MF, USP22, NOLC1, H3C6, GTF2A2, FTL, VCAN, SCRN1, YWHAG, VDAC1, PTPRZ1, AP2M1, PTGES3, RPS9, WWTR1, FABP7, SERF2, MAP4K4, PBRM1, ACIN1, HNRNPR, PSMB3, MCM7, SNRNP70, NQO1, EEF1G, CDC37, TRA2B, ATP5PB, PTCD3, SDC2, ATP5MJ, FGFR1, SDHB, HSPA8, MTDH, ATP5MC2, SHC1, ADD1, RPS15A, YBX1, PCDHGC3, TM9SF3, EIF2S2, MARS1, TOMM6, PRMT5, G3BP1, MRPL32, NUDT21, CYCS, MYC, LDHB, ACSL3, RPL10A, CDK4, PDIA6, YWHAZ, LAMB2, ECI2, TCP1, FIP1L1, HMGB1, CYFIP1, TIMP1, SARNP, PTPRG, NT5E, NDUFB1, PDHA1, RRM1, SRSF11, GPX4, HADHA, CAPNS1, RBM34, RPL28, STMN1, FDFT1, NCKAP1, METAP2, MDH1, TNC, LAMB1, EIF5, ATXN10, RPS14, PGK1, MRPL51, UQCRH, ATP5F1B, ATP2B1, CERS2, HADHB, NACA, CORO1C, MDH2, DPYSL2, TOMM7, MAP4, LAPTM4A, SLC3A2, GART, FBL, AHNAK2, TUBA1B, RNF10, CA12, EIF3B, LMNA, GTF3C6, COX7B, HINT1, FBN2, FLNA, HNRNPA1, CYB5B, SRSF9, ILF2, TTC3, CDKN1A, RPLP0, SRSF3, TOMM5, EIF3F, PEA15, SELENOW, PDP1, SAT1, EIF3J, H1-4, CLIC4, GNL2, MRPL9, ERGIC2, WDR12, CDK2AP1, S100A16, RPL14, MAPKAP1, YWHAB, MAGED2, RPS5, FOS, EIF3G, PPA1, TMED2, CCT7, EEF1B2, GHITM, HNRNPF, FAU, RBBP7, CSE1L, ABCE1, ARF4, PLCD3, NOP10, PRDX2, RPL21, TUBA1A, PSMD2, RPL36AL, C11orf98, PSMA6, HNRNPUL1, RBM8A, CDH2, TSC22D1, VCP, CCT6A, HIGD1A, CCT8, CHD4, CYP51A1, PEBP1, CSRP1, AK2, FEZ2, MRPL3, RPL23A, IQGAP1, ASPH, PSMD4, RPS4X, ITPRID2, IARS1, LTAP1, HSP90B1, EFTUD2, SAR1A, ETFA, RPL34, HSP90AB1, SNU13, ATP5PO, FADS1, CPD, PGD, CIBAR1, IST1, PRDX1, STRAP, JKAMP, PRKAR1A, HSPA4, EIF4H, NPM1, ATP5PD, RPS23, TARS1, GLS, RNF145, PICALM, UBE2I, RUVBL1, UGP2, CLPTM1L, ENC1, CSNK2B, APLP2, ALDH3A2, RPL18A, PRDX4, NFE2L1, COX7A2, ARPC5, GARS1, RPS26, HIF1A, POLD2, H2BC9, DDX17, RPL36, WDR1, SLC25A3, EXTL3, RPSA, XPO6, EIF2S3, TUBB3, EIF4E, SF3B6, GSPT1, TPI1, HSPA5, HDLBP, IGF2BP2, PSMA5, MTREX, TUBB, CCNB1, PRNP, SLC4A7, CNN2, RND3, GLG1, MYH9, IER3, PYGB, MYO1B, CNBP, MLEC, S100A6, LRRC75A, H1-3, CSDE1, SRRM2, CCNI, SH3BP4, NOP58, TOP2B, PARK7, AKAP12, EIF4B, ANP32A, BTF3, SCD, DNAJB11, BZW1, SSR1, RPL13A, FYN, RPL18, TOP2A, STIP1, HYOU1, NME4, PALLD, ATP5MC3, FNDC3B, GSTP1, ADGRA3, HMGB2, UBA52, EIF4G1, TAF10, EIF4A2, PON2, SCFD1, COPZ1, SEPTIN11, PTMA, CNN3, LARS1, RPS28, DDX6, ENO1, RPL13, GFAP, RPL10, GPI, CKS2, RPL36A, GOLM2, THOC7, ADAM10, ERRFI1, SRP19, RFC1, ZNF664, G3BP2, UCHL1, UBAP2L, UBB, TPT1, DYNC1H1, EDF1, CSNK1A1, SVIL, RPL35A, CAPRIN1, CYRIB, SRP14, AKR1A1, PPP2CA, MCM4, DDR1, FSCN1, ATP6V0E1, NDUFS8, VIM, UBE2N, RPL8, FBXO32, KDELR2, OLA1, DDX10, CACYBP, ALDOA, PTBP1, RPL7, NUP93, STARD7, NAP1L1, SEC31A, RAP1B, SMC4, H2BC12, MGST1, SEC61A1, RPS3A, UBL5, ATP5F1E, CCT4, RPL30, RPS17, RPS27L, RAD21, SEMA3A, GNG12, SAP30BP, SUMO1, PTP4A2, TAF1D, GNL3, EIF4E2, MDK, CCL2, NFIB, HMGN1, RHOC, COX4I1, MFF, PFDN5, RPL37, SPATS2L, XPOT, TPM1, DRG1, SEC61B, APP, DDX3X, SHISA5, MAPK1, C12orf75, H2AZ1, HNRNPC, LARP1, RPL35, UBC, PCM1, ADSL, RANBP1, H2BC5, RPS7, PKM, RAB1A, MYO1E, EIF3D, SMC5, ACTA2, TWF1, SNX3, CAVIN1, TXNL4A, ANLN, DHX9, COL9A3, FXR1, DCAF13, NUTF2, APRT, RPL31, TAGLN, HACD3, FTH1, DCTN2, PRMT1, CD99, GANAB, GNB1, CDCA7L, PSIP1, PSMA4, COX6B1, IGFBP2, SSR2, CAPZA2, DEK, SLC25A5, DBI, CLTC, RPS24, ADH5, PSMC6, CALB1, ELAC2, CAST, MAGED1, CCNG1, PLCG1, MARCHF7, CFL1, HERPUD1, COPS2, H2BC8, ESD, RPS25, STT3B, NME2, NETO2, PGAM1, RHEB, VDAC2, NEFL, CD44, TNFRSF12A, TXNDC5, NAP1L4, TRIO, JPT1, ETF1, HNRNPM, PPIA, PTK2, KTN1, ITM2B, SORBS2, HP1BP3, KAT7, PABPC1, RAN, PDCD6IP, RTN1, PAM, UBE2D3, CCN2, EMC4, SLC1A3, ATP6V1G1, XRCC5, RSL24D1, ATP5F1C, CHCHD2, AHNAK, PSMD6, MSN, RPS18, MYL12A, PAIP1, MTHFD2, DYNLL1, MACROH2A1, HDAC2, NDUFC2, TSPAN3, PRELID3B, NONO, H3-3B, NHP2, RBM5, CALM1, CAPZB, TENM3, TRAP1, NDUFA6, SLAIN1, PABPC4, MTCH1, ZC3H15, ZIC1, KPNB1, SEC11A, ACTG1, HMGA1, SKIC3, THRAP3, ATP5PF, NRCAM, DUSP6, PRPF40A, MYL12B, NPTN, CNR1, PCNP, MTCH2, CKB, BUD31, COX6C, PXDN, TIMP2, RPL29, PTMS, CUTA, ERBIN, SSB, SARS1, CD164, PSMA1, SRI, EID1, MAP2, TPM2, RPS12, CDC42, CALR, GLIPR1, GNAI2, USP7, UBQLN1, TMSB4X, MACF1, C1QBP, CTTN, PAFAH1B2, PPP1R2, RPS21, CAPN2, TALDO1, SNRPG, RCN1, LGALS3, EWSR1, ZFAND5, PA2G4, ATP5IF1, SSBP1, PCBP2, LDHA, HNRNPK, SRSF10, HSD17B12, RGS4, RPS13, NAA50, TRMT112, SF3B1, MTA2, TUBB4B, HNRNPA2B1, TUBB2B, TPM4, RPS3, ELOB, TPD52L1, MDM2, HMGCR, SCP2, RPL27A, PEG10, B2M, NARS1, CLU, ACAA2, RPL27, TOMM20, ITFG1, EIF2S1, SNRPN, SURF4, TRIR, DCAF8, KDM1A, COX6A1, EEF2, MXRA7, UBE2H, PFN2, GNAS, TNFRSF1A, NDUFB4, RPS11, FLOT1, CALM3, CSRP2, RPS2, RPS15, PSMA2, GABARAP, H1-5, HK1, CRYAB, EIF3M, ZFAND6, POLR2B, OST4, NDUFA12, DARS1, CALM2, RPL26, SERPINB6, FBXL5, ERGIC3, PRDX6, COPB2, WDR43, UBA6, TAGLN2, ARGLU1, PPP6R3, PABPN1, EIF3H, TBCA, RPL38, ARHGAP21, CTNNB1, SNRPC, GNS, OPA1, HTRA1, CCT3, DCBLD2, CNIH1, ATP13A3, DLG1, PPP1R12A, HSP90AA1, YME1L1, PSMD8, GTPBP4, COX5A, LIMA1, H1-2, TPM3, CNOT1, SF3B3, YBX3, TFPI, LYPLA1, MRPL33, HM13, SF3A3, HNRNPAB, NIFK, KARS1, NUDT4, NDUFB5, NDUFV2, RPL17, HMGN3, KLC1, COMMD6, ATP5ME, HNRNPD, LAMC1, PPIB, CD63, TRAPPC3, FARP1, PPP1CB, PDLIM4, PSMC1, SEM1, EIF4G2, VDAC3, CAND1, NUCLEOLIN, APEX1, SEC61G, EIF2A, CD151, RAB8A, ARHGDIA, ARL6IP1, USP10, GLUL
Column: Table4.XLSX-ReNcell_CX-Supplementary_Table_4_Genes_showing_the_highest_expression
Caption: top 5% of genes showing the highest normalized expression values were identified (Supplementary Table **4**)  Click here for additional data file

Paper: PMC4615820 (part 1 of 3)
